Gene lists read by software from the paper's tables and supplementary files (Rummagene). Names were converted to human gene symbols, whatever the organism studied; row order is not kept.

Genes (17): CALML5, CST2, DSC1, FABP5, FLG, IVL, KRT10, KRTDAP, RPTN, S100A12, S100A2, S100A7, S100A8, S100A9, SPRR1A, SPRR1B, SPRR3
Column: v1.xml-Table_1-Differentiation_markers

Genes (9): A4GALT, ALDOA, ALDOC, G6PD, GAPDH, ME1, PGM1, PGM3, TPI1
Column: v1.xml-Table_1-Metabolic_enzymes

Genes (17): AKR1B1, AKR1B10, AKR1C3, FTH1, FTL, GCLC, GCLM, HMOX1, ME1, MT1E, MT1X, MT2A, NQO1, NQO2, SRXN1, TXNRD1, UGT1A6
Column: v1.xml-Table_1-Nrf2_pathway

Paper: PMC5507681
